Paper: PMC8379055
Gene lists read by software from the paper's tables and supplementary files (Rummagene). Names were converted to human gene symbols, whatever the organism studied; row order is not kept.

Column: 41270_2021_Article_132.nxml--Items
Caption: error of the information usefulness, information adoption and purchase intention is presented in Table **6**  PLSpredict assessment of variablesRMSEIA2IA1IU2IU1IU3PI2PI3PI1PI4
Genes (6): PI3, SERPINA1, PTPRN, SERPINB1, SERPINA4, INSM1
